Paper: PMC8665538
Gene lists read by software from the paper's tables and supplementary files (Rummagene). Names were converted to human gene symbols, whatever the organism studied; row order is not kept.

Column: 12859_2021_4513_MOESM1_ESM.docx-3-Candidate_driver
Caption: First, we constructed differential co-expression network [**1**]  Additional file 1: Supplementary tables
Genes (8): CDK1, CSNK2A2, JUN, MAPK3, MYC, SIRT1, TP53, VCAM1
